Gene lists read by software from the paper's tables and supplementary files (Rummagene). Names were converted to human gene symbols, whatever the organism studied; row order is not kept.

Genes (15): DHX58 EIF2AK2 IFITM3 IFNA1 IRF3 IRF7 MAVS MX1 RIGI STAT2 TLR3 TLR7 TLR8 TLR9 TRIM25
Column: 44318_2024_56_MOESM1_ESM.pdf-9-Gene; 44318_2024_56_MOESM1_ESM.pdf-10-IFN

Paper: PMC11066113
